Paper: PMC8279933
Gene lists read by software from the paper's tables and supplementary files (Rummagene). Names were converted to human gene symbols, whatever the organism studied; row order is not kept.

Column: main.nxml--Gene
Caption: including LOF and missense variants, we see a significant signal in INFAR1 and IFNAR2 (**Table 1**)  Burden testing of categories of rare and common predicted loss-of-function (pLOF) variants with MAF threshold categories of MAF < 0.1% and MAF < 1%IFNAR1IFNAR2IKBKGIRF3IRF7STAT1STAT2TBK1TICAM1TLR3TRAF3
Genes (11): IFNAR1, IFNAR2, IKBKG, IRF3, IRF7, STAT1, STAT2, TBK1, TICAM1, TLR3, TRAF3
